Source: Rummagene, which extracts columns of genes from supplementary tables. Genes are given as human symbols even where the study used another organism, and not in the table's order.

Genes (8): ADA CD2AP CTSH DDC ENTPD5 NPTXR RNASE3 TYMP
Column: main.nxml--Protein
Caption: proteins in CSF was relatively consistent between samples and therefore might be appropriately modeled (**Table 3**)  Rate of change in CSF protein levels caused by delays in sample processing in cell-free and whole CSF of patients with or suspected of neurological disordersIntra/interCTSHENTPD5WWP2∗CDHR5∗CHRDL2∗TYMPDDCNPTXRAPEX1∗CD2APADARNASE3NPM1∗

Genes (52): ADA AXIN1 CCL11 CCL13 CCL19 CCL2 CCL20 CCL23 CCL25 CCL28 CCL4 CCL8 CD244 CD274 CD40 CD5 CD6 CDCP1 CSF1 CST5 CX3CL1 CXCL1 CXCL10 CXCL11 CXCL5 CXCL6 CXCL9 DNER FGF19 FLT3LG HGF IL10 IL10RB IL12B IL18 IL7 KITLG LIFR LTA MMP10 NTF3 OSM S100A12 SIRT2 SLAMF1 SULT1A1 TNFRSF11B TNFRSF9 TNFSF10 TNFSF11 TNFSF12 TNFSF14
Column: mmc1.xlsx-Table_S2-Unnamed_1
Caption: Supplemental Tables S1–S3

Genes (68): ADA ADAM15 ADGRB3 APLP1 BST2 CCL19 CCL23 CCL4 CD244 CD2AP CD302 CD33 CD63 CD8A CDCP1 CDH15 CLEC5A CLUL1 CSF1 CST5 CTSH CTSO CX3CL1 CXCL1 CXCL6 CXCL9 DDC DPP7 ENO2 ENTPD5 EPHA10 FGFR2 FKBP4 FKBP7 GAL GPNMB HMOX2 IFI30 IL15 IL6 IMPA1 ISLR2 KIRREL2 KITLG KLK10 LRP11 LTA MMP10 NADK NEFL NOMO1 NPDC1 NPTXR NXPH1 PPP1R2 PPP3R1 RBKS RNASE3 RTN4R SDC4 SFRP1 SMOC1 TFF2 THOP1 TINAGL1 TNFRSF11B TNFRSF9 TYMP
Column: mmc1.xlsx-Table_S3-Unnamed_1
Caption: Supplemental Tables S1–S3

Paper: PMC8554621
